Paper: PMC11432180
Gene lists read by software from the paper's tables and supplementary files (Rummagene). Names were converted to human gene symbols, whatever the organism studied; row order is not kept.

Column: ijms-25-09981.nxml-Table_2-Unnamed_0; ijms-25-09981.nxml-Table_2-Unnamed_4
Genes (14): CXCL8, CXCL9, GZMB, CSF1, IL6, IL10, IL13, TNFRSF1A, IL4, TNFRSF1B, HGF, EGF, VEGFA, CSF2
